Paper: PMC7517824
Gene lists read by software from the paper's tables and supplementary files (Rummagene). Names were converted to human gene symbols, whatever the organism studied; row order is not kept.

Column: 40170_2020_225_MOESM3_ESM.xlsx-Methylation-Genes
Caption: genes in 4 tumors and only COAD and UCEC identified abundant genes (Supplementary Table S**2**)  Additional file 3. The BMI-related genes
Genes (1768): A2M, A4GNT, AADACL3, AAK1, AARD, AATF, ABCA3, ABCD4, ABTB3, ACAN, ACER1, ACKR5, ACR, ACSBG2, ACSL3, ACSM4, ACSM5, ACTBL2, ACTL7A, ACTL8, ACTL9, ACTN2, ACTR8, ACTRT2, ADAM12, ADAM2, ADAM20, ADAM21, ADAM29, ADAMTS10, ADAMTS12, ADAMTS16, ADAMTS17, ADAMTS2, ADARB1, ADARB2, ADCY1, ADCY2, ADCYAP1R1, ADD2, ADGRA1, ADGRB1, ADGRD1, ADGRD2, ADI1, ADORA1, AEBP1, AFF3, AGAP5, AGPAT4, AGXT, AGXT2, AHNAK2, AHRR, AIPL1, AJAP1, AKAP12, AKAP6, AKT3, ALG1L2, ALK, ALLC, ALOX12B, ALOX5AP, ALOXE3, ALPI, AMBP, AMPH, AMY2A, AMY2B, AMZ1, ANGPT2, ANK1, ANKRD30A, ANKRD37, ANKRD45, ANKRD6, ANKRD7, ANKS1B, ANO2, ANTXR1, ANTXRL, ANXA8, ANXA8L1, APBA2, APCS, APLP2, APOA4, APOB, APOBEC3F, APOBEC3H, APOC1, APOC3, APOL3, ARF1, ARFGEF3, ARHGAP28, ARHGEF15, ARHGEF25, ARHGEF4, ARHGEF7, ARID3C, ARL17B, ARMS2, ARNT2, ASAH2, ASAH2B, ASB10, ASB18, ASB5, ASIC4, ASS1, ASTN1, ATAD3C, ATP10A, ATP1A4, ATP2B2, ATP4B, ATP5PB, ATP8A2, AUTS2, AVP, AXDND1, B3GALT2, B3GAT1, BAALC, BAGE, BAGE3, BAGE4, BAGE5, BAIAP2, BASP1, BAZ2A, BCAT1, BCL2A1, BDH1, BDH2, BGLAP, BHLHE40, BLK, BMI1, BMPER, BPIFA1, BPIFB1, BPIFB3, BPIFB6, BRDT, BRSK2, BTN2A2, BTNL3, BTNL8, C10orf53, C10orf71, C12orf56, C14orf180, C16orf78, C16orf90, C19orf25, C1QB, C1QTNF2, C1QTNF9, C1orf94, C20orf173, C22orf42, C2orf72, C2orf78, C3orf22, C4A, C4B, C5orf47, C5orf58, C6orf118, C6orf15, C7orf33, C9orf153, CA10, CABP5, CABS1, CACNA1A, CACNA1B, CACNA1C, CACNA1E, CACNA2D3, CACNA2D4, CACNG3, CACNG5, CACNG6, CACNG7, CACNG8, CADM3, CALCB, CALCR, CALD1, CALN1, CALR, CAMK1G, CAMK2B, CAMTA1, CAND2, CAPN12, CARD6, CASQ2, CASR, CASTOR2, CATSPER1, CAV3, CBY2, CCDC152, CCDC154, CCDC172, CCDC175, CCDC185, CCDC27, CCDC33, CCDC40, CCDC70, CCDC88A, CCL1, CCL13, CCL14, CCL15, CCL16, CCL18, CCL2, CCL23, CCL24, CCL3, CCL4, CCL7, CCL8, CCNI, CCR4, CCR7, CCR9, CCRL2, CCT8L2, CD109, CD1A, CD2, CD207, CD22, CD244, CD28, CD300LF, CD33, CD3D, CD48, CD6, CD79B, CD80, CD8B, CD93, CDA, CDC14C, CDCA5, CDH10, CDH12, CDH16, CDH17, CDH18, CDH20, CDH22, CDH23, CDH4, CDH6, CDH9, CEACAM3, CENPK, CEP128, CEP43, CEP85, CES1, CETN1, CETP, CFAP107, CFAP20DC, CFAP46, CFAP74, CFAP77, CGNL1, CHCHD7, CHIT1, CHRD, CHRM2, CHRNB3, CHST10, CHST11, CHST15, CHST8, CIB3, CIDEC, CIMIP4, CKMT1A, CLDN10, CLDN18, CLDN25, CLEC17A, CLEC18C, CLEC4A, CLEC4D, CLEC4E, CLEC4G, CLIC6, CLMP, CLPS, CLRN3, CMKLR1, CMTM5, CNDP1, CNGA4, CNGB3, CNIH2, CNTN2, CNTN4, CNTNAP4, CNTNAP5, COG3, COL12A1, COL13A1, COL14A1, COL15A1, COL18A1, COL20A1, COL22A1, COL23A1, COL26A1, COL28A1, COL5A1, COL6A2, COL6A3, COL6A5, COL6A6, COL9A1, COLQ, COMMD6, CORO2B, COX4I2, COX5A, CPA1, CPA4, CPA5, CPLX2, CPNE4, CPQ, CPZ, CR1, CRABP1, CRACD, CREB5, CRH, CRP, CRTAC1, CRYBB1, CSF1R, CSF2, CSF2RB, CSH1, CSH2, CSMD1, CSMD2, CSMD3, CSN3, CSNK1A1L, CST1, CST11, CST2, CST4, CST5, CST8, CST9, CST9L, CSTL1, CTAGE6, CTNNA2, CTNNA3, CTNNAL1, CTRB1, CTRB2, CUX2, CWC15, CXCL14, CXCR1, CXCR2, CXCR5, CYP11A1, CYP1A2, CYP21A2, CYP26B1, CYP27B1, CYP2A13, CYP2C9, CYP4A22, CYRIA, CYSLTR2, CYTH3, CYTL1, CYYR1, DAAM2, DAB1, DBH, DBN1, DCAF4L1, DCAF4L2, DCHS2, DCLK1, DCLK3, DDI1, DDX4, DEDD, DEFB107A, DEFB107B, DEFB115, DEFB116, DEFB123, DEFB127, DEFB131A, DEFB135, DEFB136, DEXI, DGKI, DHH, DHRS7C, DIP2C, DIPK1C, DISC1, DISP3, DLC1, DLGAP2, DLGAP4, DLK1, DMBX1, DMRTC2, DNAH10, DNAH17, DNAH3, DNAH5, DNAH8, DNAI2, DNAJA2, DNAJB8, DNAJC5G, DNTT, DOCK4, DOK5, DPEP2, DPF3, DPH5, DPH7, DPP10, DPP6, DPPA2, DPRX, DPYS, DRC11, DRC9, DSCAM, DST, DUS3L, DUSP12, DUXA, DYNC1I1, DYTN, E2F5, EBF3, EBPL, ECE2, ECHDC3, EDDM3A, EDIL3, EDNRB, EEF1AKMT1, EEPD1, EFCAB14, EGR4, ELAVL4, ELFN1, ELOA2, EML1, ENOX1, ENTPD1, ENTREP1, ENTREP2, EPB41L2, EPHA10, EPHA4, EPHA8, EPHB6, EPS8L3, EPX, EREG, ERICH4, ESM1, ESR1, ESRRB, ETV3L, EVC2, EVL, EXD3, EXOC3L4, EYS, F10, F13A1, F7, FABP9, FAM110B, FAM135B, FAM151A, FAM167B, FAM170A, FAM178B, FAM181A, FAM209B, FAM20C, FAM3B, FAM53A, FAM86B1, FAM90A1, FAM90A10, FAM90A14, FAM90A7, FAM90A8, FAM90A9, FANK1, FAT2, FAT3, FBLN2, FBXL7, FBXO6, FBXW10B, FBXW12, FCER2, FCF1, FCGBP, FCN2, FCRLA, FERMT2, FETUB, FFAR1, FGD3, FGF14, FGF6, FHIP2A, FHIT, FLG, FLI1, FLRT2, FLT4, FMN2, FMNL2, FNDC1, FNDC3A, FOSL2, FOXS1, FPR3, FRMD4A, FRMPD2, FSHB, FSTL1, FTMT, FXYD2, FXYD4, FYB1, G6PC2, GAA, GAB4, GABRA1, GABRA5, GABRB1, GABRB3, GABRD, GABRG1, GABRG2, GABRG3, GALK1, GALNT13, GALNT9, GALP, GARIN1B, GARIN4, GAS7, GASK1A, GAST, GBX2, GCK, GCNT2, GDF2, GDF7, GFI1B, GFRA1, GFRA4, GGTLC1, GGTLC2, GH1, GHRHR, GIMAP1, GIMAP2, GIMAP5, GIMAP7, GIPC3, GJA4, GJA8, GJB4, GJB5, GJB6, GLB1, GLI2, GLI3, GLIPR2, GLIS1, GLP1R, GLRA1, GLS, GLT6D1, GLYAT, GMFG, GML, GNAO1, GNAZ, GNG2, GNGT2, GNRH1, GOLGA6A, GOLGA6B, GOLGA6D, GOLGA8F, GOLGA8G, GPA33, GPALPP1, GPC1, GPC6, GPHB5, GPLD1, GPM6A, GPN3, GPR139, GPR141, GPR171, GPR32, GPR52, GPR6, GPR61, GPR85, GPX5, GREB1, GRID2, GRID2IP, GRIK5, GRIN2A, GRIP1, GRK1, GRK7, GRM3, GRM4, GRM6, GRN, GRXCR1, GSG1L, GSX1, GUCY1A1, GUCY2C, GUCY2D, GZMM, H1-1, H1-5, H2AZ1, HAO1, HAVCR1, HAVCR2, HBA1, HCN1, HCN4, HDAC2, HEATR5B, HECW1, HEPACAM, HERC2, HES3, HEY2, HHATL, HIBCH, HK3, HMGCLL1, HNF4A, HNRNPCL1, HOXC8, HPS6, HRH2, HRNR, HS3ST4, HSD11B1, HSD17B3, HSD3B2, HSPA12A, HTR2A, HTR3D, HTR3E, HTR5A, HTR7, HYDIN, IAPP, ICAM2, ICAM5, IFNL3, IFT122, IFTAP, IGFALS, IGFBP5, IGFL2, IGFL3, IGFN1, IGSF21, IGSF3, IGSF9B, IKZF1, IKZF3, IL16, IL17A, IL19, IL25, IL27, IL2RA, IL2RB, IL31, IL32, IL4R, IMMP2L, INA, INHBA, INHBE, INIP, INSYN1, IQSEC3, IRAG1, IRGC, ISOC1, ITGA11, ITGA8, ITGAD, ITGAX, ITGB2, ITGBL1, ITIH3, ITIH5, ITPRID1, JAKMIP1, JAKMIP3, JCAD, JPH3, KANSL3, KAT6A, KAT7, KCNA10, KCNA4, KCNA5, KCNA6, KCNAB1, KCNC1, KCNE1, KCNG2, KCNG4, KCNH1, KCNH5, KCNIP1, KCNIP3, KCNIP4, KCNJ6, KCNK16, KCNK18, KCNMB1, KCNN3, KCNQ2, KCNQ5, KCNS1, KCNT1, KCNT2, KCP, KEL, KHDC3L, KHDRBS2, KIAA1217, KIDINS220, KIF15, KIF1A, KIF26B, KIF27, KIF2B, KIR2DL3, KIR3DL1, KIR3DL2, KIRREL1, KIRREL3, KLF12, KLK6, KLRG1, KNDC1, KNG1, KPLCE, KPRP, KRABD3, KRT1, KRT16, KRT2, KRT25, KRT26, KRT3, KRT36, KRT4, KRT5, KRT6A, KRT6B, KRT6C, KRT71, KRT72, KRT73, KRT74, KRT76, KRT78, KRT79, KRT82, KRT84, KRTAP10-12, KRTAP19-5, KRTAP20-2, KRTAP22-2, KRTAP26-1, KRTAP27-1, KRTAP5-10, KRTAP6-1, KRTAP6-3, KRTDAP, KY, KYAT3, LACRT, LAIR2, LALBA, LAMA1, LAMC3, LATS2, LBP, LCE1C, LCE2C, LCE2D, LCN1, LCP2, LCT, LDHAL6B, LDHC, LENG8, LEUTX, LGALS14, LGALS2, LHFPL3, LILRA4, LIM2, LIN28B, LINGO1, LINGO2, LMOD1, LMTK1, LOXHD1, LPAR6, LPIN2, LRFN1, LRFN2, LRIG1, LRIT1, LRP12, LRPPRC, LRRC18, LRRC30, LRRC37A, LRRC3B, LRRC43, LRRC4C, LRRC55, LRRC66, LRRK2, LRTM2, LSAMP, LST1, LTBP2, LY6K, LY75, LY9, LYG2, LYPD2, LYPD4, LYVE1, LYZL1, LZTS1, MAD1L1, MAG, MAGI2, MAL2, MAMDC2, MAP4K3, MAPK10, MAPK9, MAPT, MAS1L, MBD3L1, MBIP, MC2R, MDGA2, MEDAG, MEFV, MEGF6, MFAP5, MGAT5B, MIOX, MIP, MKLN1, MKRN2, MLC1, MLN, MMEL1, MMP17, MMP2, MMP21, MMP26, MOB1B, MORN1, MORN3, MPLKIP, MPO, MPPED1, MPPED2, MPZ, MRAS, MREG, MRGPRD, MRGPRE, MRPL33, MRPL42, MRPS6, MS4A1, MS4A13, MS4A15, MS4A4A, MSR1, MSRA, MTMR7, MTUS2, MTX3, MUC16, MYCT1, MYH13, MYH3, MYH6, MYH7, MYH8, MYL2, MYL7, MYL9, MYLK, MYLK3, MYO15A, MYO16, MYO18B, MYO7B, MYOG, MYOM2, MYPOP, MYRF, MYT1L, NAA50, NACA2, NAIP, NALCN, NALF1, NANOS2, NAPSA, NBN, NBPF14, NCAM1, NCF4, NCR2, NCR3, NDEL1, NDN, NDUFB1, NDUFB6, NEBL, NECAB1, NEUROD2, NEUROD4, NEUROD6, NFASC, NFATC1, NGB, NGF, NHLH2, NID1, NKAIN1, NKG7, NKX6-3, NLGN1, NLGN2, NLRC3, NLRP12, NLRP5, NLRP7, NLRP8, NLRP9, NME8, NMRK2, NMS, NOBOX, NOL12, NOMO3, NOS1, NOXRED1, NPAP1, NPIPB3, NPM3, NPPA, NPR3, NPTX1, NR0B2, NR4A1, NR5A1, NR6A1, NRAP, NRIP2, NRIP3, NRM, NRXN1, NSD3, NTM, NTN1, NTRK1, NTRK3, NUDT8, NXNL1, OBP2A, OBP2B, OBSCN, OBSL1, OCA2, ODF1, OLFM1, OLFML2B, OOSP2, OPALIN, OPCML, OPN1SW, OR10C1, OR10K1, OR10K2, OR10P1, OR11A1, OR11G2, OR11H12, OR11H4, OR11L1, OR12D3, OR14A16, OR14C36, OR1K1, OR2AT4, OR2C1, OR2G2, OR2L2, OR2M4, OR2M5, OR2M7, OR2S2, OR2T1, OR2T29, OR2T5, OR2T8, OR2V2, OR2Y1, OR2Z1, OR3A1, OR4A47, OR4D10, OR4D5, OR4E2, OR4K15, OR4M1, OR4M2, OR4N4, OR51B5, OR51F1, OR51I2, OR51S1, OR51T1, OR51V1, OR52B4, OR52B6, OR52E2, OR52E8, OR52K2, OR52N1, OR52N5, OR52W1, OR5A2, OR5AC2, OR5AR1, OR5AU1, OR5C1, OR5H1, OR5H15, OR5I1, OR5L1, OR5M1, OR5M8, OR5M9, OR5T1, OR6B2, OR6C4, OR6F1, OR6K6, OR6N1, OR6N2, OR6V1, OR7C2, OR7D2, OR7D4, OR8B3, OR8B4, OR8B8, OR8I2, OR8K1, OR8S1, OR8U8, OSMR, OSTC, OTOF, OTOP3, OTOR, OXCT1, P2RX3, P2RY6, PACRG, PADI4, PADI6, PAG1, PAIP2B, PALM2AKAP2, PARP15, PARP4, PAX4, PAX7, PCARE, PCCA, PCDH15, PCDH9, PCDHB6, PCP2, PCSK2, PDCL2, PDE1B, PDE4D, PDE6B, PDE6C, PDE6G, PDHA2, PDIA2, PDPN, PDRG1, PDZD2, PDZK1, PDZRN4, PECAM1, PFKP, PGA5, PGBD5, PGK2, PGLYRP3, PHACTR1, PHGR1, PIK3CD, PIK3CG, PIK3R5, PILRA, PKD2L2, PKIA, PKNOX2, PLA1A, PLA2G12B, PLA2G2A, PLA2G2D, PLA2G2E, PLA2G4A, PLA2G4C, PLA2G6, PLAC8L1, PLCB2, PLCG2, PLCH1, PLCH2, PLCXD2, PLCXD3, PLD5, PLEKHB2, PLEKHG4B, PLVAP, PLXNA4, PMS2, PNMA1, PNMA8A, PNMA8B, PNP, PODXL, POFUT4, POLR2J3, POM121L12, PON1, POP7, POTEA, POTEC, POTED, POTEE, POTEH, POTEM, POU6F1, PPFIA2, PPFIA4, PPIAL4A, PPP1R16B, PPP2R2C, PPP3CC, PPWD1, PRAMEF1, PRAMEF12, PRAMEF13, PRAMEF14, PRAMEF20, PRAMEF4, PRB4, PRDM16, PRDM6, PRDM7, PRDM9, PREX1, PRF1, PRG3, PRIM2, PRKN, PRL, PRLHR, PRMT8, PROCR, PRODH2, PROKR1, PROKR2, PROP1, PRPS1L1, PRR20A, PRR20B, PRR20C, PRR20D, PRR20E, PRRC2C, PRRX2, PRSS1, PRSS38, PRSS48, PRX, PSAPL1, PSG2, PSG5, PSG6, PSG8, PSKH2, PSMA8, PSMB11, PSMB9, PSTPIP1, PTCH1, PTCHD3, PTGDR2, PTK6, PTN, PTPN3, PTPRN2, PTPRR, PTPRS, PTPRZ1, PTX4, PUM3, PVR, PXDN, PXDNL, PYY, QSER1, RAB28, RAB29, RAB6A, RAB6C, RAB7A, RABGGTB, RABIF, RADIL, RAG2, RAI14, RAMP3, RAPSN, RASGEF1A, RASGEF1C, RASGRP3, RASSF2, RBFOX1, RBFOX3, RBM46, RBMXL2, RBP3, RCAN2, RCSD1, RCVRN, REC114, RELL1, REM1, RET, RETN, RFLNA, RFLNB, RFPL1, RFPL2, RFPL4A, RFPL4B, RFTN1, RFX4, RFX7, RHOD, RIMBP2, RIMS1, RIT2, RMND5A, RNASE10, RNASE11, RNASE13, RNASE9, RNF133, RNF144A, RNF17, RNF175, ROBO2, ROBO4, ROGDI, RORA, RORC, RP1L1, RPL3L, RPL6, RPS6KA2, RPTN, RTL1, RTN1, RTP1, RTP2, RTP3, RUFY4, RWDD2B, RXFP3, RYR1, RYR2, RYR3, S100A7A, S100B, S100Z, S1PR3, SACK1C, SARDH, SBK1, SBK2, SBSN, SCN4A, SCN5A, SCUBE1, SDC2, SDHA, SDK1, SDK2, SDR9C7, SEC14L2, SEC14L4, SEMG2, SERF2, SERPINA1, SERPINA4, SERPINA6, SERPINB11, SERPINB13, SERPINB4, SERPINC1, SERTM1, SEZ6L, SEZ6L2, SFMBT2, SFRP1, SFTPA1, SFTPB, SGCG, SGCZ, SH3RF3, SHANK3, SHC2, SHISA6, SHISA9, SHISAL1, SHISAL2B, SIAH3, SIGLEC12, SIGLECL1, SIRPB2, SIT1, SKAP2, SLAIN1, SLAMF6, SLAMF8, SLC13A4, SLC15A4, SLC16A11, SLC17A2, SLC17A6, SLC1A6, SLC22A11, SLC22A12, SLC22A17, SLC22A8, SLC24A4, SLC25A18, SLC25A31, SLC27A1, SLC27A6, SLC28A1, SLC2A3, SLC34A1, SLC35F3, SLC36A3, SLC37A2, SLC38A8, SLC39A4, SLC39A7, SLC45A1, SLC49A3, SLC4A1, SLC51B, SLC5A2, SLC5A3, SLC6A1, SLC6A16, SLC6A3, SLC7A13, SLC7A2, SLC7A7, SLC7A9, SLC8A1, SLC9A9, SLCO1C1, SLCO2B1, SLCO6A1, SLIT1, SLITRK5, SLITRK6, SMAP2, SMCO1, SMCO3, SMG9, SMIM21, SMR3B, SMYD3, SNAP23, SNRNP27, SNTG1, SNTG2, SNX29, SOAT2, SOFU1, SOHLH2, SORCS1, SORCS2, SOWAHA, SOX14, SOX30, SOX5, SPAG16, SPATA21, SPATA22, SPATA25, SPATA31F1, SPATA31H1, SPATC1L, SPATS1, SPDYE2, SPDYE2B, SPDYE4, SPDYE6, SPDYE8, SPEM1, SPI1, SPIB, SPMIP7, SPMIP9, SPOCD1, SPOCK1, SPPL2C, SPRR2E, SRRM4, SSBP2, SSTR3, ST3GAL1, STAC, STAU1, STH, STK32A, STK32B, STK32C, STK35, STON1, STON1-GTF2A1L, STOX2, STRA8, SUGCT, SUPT3H, SUSD4, SV2A, SVIL, SWSAP1, SYCE1, SYCE1L, SYCE3, SYCN, SYN3, SYNE1, SYT10, SYT12, SYT15, SYT16, SYT4, SYT6, TAF1L, TAFA1, TAFA2, TAFA4, TAFA5, TARP, TAS1R2, TAS2R13, TAS2R50, TAS2R7, TBATA, TBC1D26, TBC1D3C, TBC1D3G, TBC1D3H, TBC1D4, TBX19, TBXAS1, TCERG1, TCERG1L, TCF4, TCF7L1, TCL1A, TCL1B, TDRD10, TDRD12, TDRD6, TDRD9, TECRL, TECTA, TEKT2, TEKT4, TEN1, TENM4, TENT5C, TERB1, TERF2IP, TEX29, TEX44, TF, TGM6, TGM7, THBD, THEM5, THNSL2, THSD7B, THY1, TIFAB, TIGIT, TIMP2, TMCC2, TMEFF2, TMEM108, TMEM119, TMEM132B, TMEM132C, TMEM132D, TMEM151A, TMEM200C, TMEM202, TMEM223, TMEM233, TMEM244, TMEM26, TMEM270, TMEM74, TMEM82, TMIGD1, TMPPE, TMPRSS11F, TMX3, TMX4, TNF, TNFRSF13B, TNFRSF17, TNFSF14, TNN, TNNI1, TNP1, TNR, TNRC18, TNRC6A, TNXB, TOPAZ1, TP53AIP1, TP53TG3B, TP73, TPD52L3, TPH2, TPO, TPRX1, TPTE2, TRAF3IP3, TREML2, TRHDE, TRIB2, TRIM29, TRIM50, TRIM54, TRIM55, TRIM60, TRIM63, TRIM73, TRIM74, TRIML1, TRIP4, TRMT11, TRPC4, TRPC7, TRPM1, TRPM5, TRPV6, TSC22D4, TSHB, TSHZ3, TSKS, TSNARE1, TSPAN9, TSPYL5, TTC7B, TTLL8, TUB, TUBA1A, TUBA3C, TUBA3D, TUBA3E, TUBB8, TUSC1, TUT7, TWIST2, TXNDC8, TXNRD3, TYROBP, UBASH3B, UBD, UBE2U, UBQLN3, UBR5, UCMA, UGT1A3, UGT1A4, UMOD, UNC45B, UNC5A, UNC79, UNC80, UNCX, UQCRFS1, URI1, UROC1, USH1C, USP12, USP17L2, USP29, USP6, VAPA, VCAN, VCP, VGF, VGLL2, VHLL, VIP, VIPR2, VMO1, VN1R1, VPREB1, VPS37A, VRTN, VSIR, VSTM2A, VSTM4, VWF, WASF3, WASHC3, WASHC4, WDFY4, WDR77, WDR86, WFDC12, WFDC5, WFDC9, WIPF1, WNT8B, WSCD1, WWOX, XCR1, XKR4, XKR6, XPNPEP1, XPNPEP3, YJU2, ZAP70, ZBTB46, ZBTB8A, ZDHHC11, ZFAT, ZFHX4, ZFP57, ZFR2, ZIM3, ZMAT4, ZNF100, ZNF280A, ZNF311, ZNF423, ZNF425, ZNF438, ZNF469, ZNF471, ZNF492, ZNF502, ZNF516, ZNF534, ZNF536, ZNF558, ZNF648, ZNF679, ZNF680, ZNF713, ZNF716, ZNF735, ZNF773, ZNF790, ZNF8, ZNF80, ZNF804B, ZNF831, ZP1, ZSCAN10, ZSCAN26, ZSCAN5A, ZSCAN5B, ZSWIM2, ZWILCH

Column: 40170_2020_225_MOESM3_ESM.xlsx-Protein-Genes
Caption: genes in 4 tumors and only COAD and UCEC identified abundant genes (Supplementary Table S**2**)  Additional file 3. The BMI-related genes
Genes (5): ANXA7, BAK1, FN1, PRDX1, YWHAE

Column: 40170_2020_225_MOESM3_ESM.xlsx-SNV-Genes
Caption: genes in 4 tumors and only COAD and UCEC identified abundant genes (Supplementary Table S**2**)  Additional file 3. The BMI-related genes
Genes (21): AHNAK, ATP2B3, CEP290, DNAH1, DYRK1A, EPPK1, KMT2C, LRP2, MED12, MORC1, MUC5B, NFE2L2, REV3L, SAMD9L, SDK1, SYNE1, TTN, USP34, VPS13A, WDR87, ZNF831

Column: 40170_2020_225_MOESM3_ESM.xlsx-SCNV-Genes
Caption: genes in 4 tumors and only COAD and UCEC identified abundant genes (Supplementary Table S**2**)  Additional file 3. The BMI-related genes
Genes (312): AARSD1, ACBD4, ACKR2, ACTG1, ADAM11, ADAMTS18, ADAMTS19, ADAMTS9, ADAT1, AFMID, ALYREF, ANAPC11, ANO10, AOC2, AOC3, ARHGAP27, ARHGDIA, ARL16, ARL17A, ARL17B, ARL4A, ARL4D, ARL6IP5, ASB16, ASPSCR1, ATXN7, ATXN7L3, BAIAP2, BCAR1, BECN1, BIRC5, BRCA1, C18orf54, C1QL1, C1QTNF1, C3orf49, CADPS, CANT1, CARD14, CBX2, CBX4, CBX8, CCDC13, CCDC137, CCDC200, CCDC40, CCDC43, CCDC57, CCDC68, CCK, CD300LG, CD7, CDC42SE2, CEP15, CFAP20DC, CFAP97D1, CFDP1, CHMP6, CHST5, CHST6, CHSY3, CLEC18B, CLEC3A, CNTD1, CNTNAP4, COA3, COL28A1, COXFA4, CRHR1, CSNK1D, CTNNB1, CTRB1, CTRB2, CYBC1, CYP8B1, CYTH1, DBF4B, DCAKD, DCC, DCXR, DHX8, DNAAF19, DNAH17, DUS1L, DUSP3, DYNAP, EFTUD2, EIF1B, EIF4A3, ELAC1, ENDOV, ENGASE, ENPP7, ENTPD3, EOGT, ETV4, FA2H, FAAP100, FAM171A2, FAM187A, FAM3D, FASN, FBN2, FEZF2, FHIT, FMNL1, FN3K, FN3KRP, FOXK2, FRMD4B, FSCN2, FZD2, G6PC1, G6PC3, GAA, GABARAPL2, GASK1A, GCGR, GFAP, GJC1, GLCCI1, GLG1, GPATCH8, GPS1, GRN, HDAC5, HEXD, HEXIM1, HEXIM2, HGS, HHATL, HIGD1A, HIGD1B, HINT1, HROB, ICA1, IFI35, IL40, ISOC1, ITGA2B, KANSL1, KARS1, KBTBD8, KIF18B, KLHL40, KRABD1, LDHD, LGALS3BP, LMOD3, LMTK1, LRIG1, LRRC37A, LRRC37A2, LRRC45, LSM12, LYRM7, LYZL4, MAFG, MAGI1, MAP3K14, MAPT, MBD2, MCRIP1, ME2, MEIOC, MEOX1, METRNL, MEX3C, MINAR2, MIOS, MITF, MLKL, MOBP, MON1B, MPP2, MPP3, MRO, MRPL12, MYADML2, MYRIP, NAGS, NARF, NBR1, NDUFAF8, NKTR, NMT1, NOTUM, NPB, NPIPB15, NPLOC4, NPTX1, NSF, NUDT7, NXPH1, OGFOD3, OXLD1, P4HB, PCYT2, PDE6G, PGS1, PHF14, PLCD3, PLEKHM1, PLPP4, POLI, POMGNT2, PPP1R27, PPY, PRICKLE2, PSMD6, PSMD7, PSME3, PTGES3L, PTPRG, PYCR1, PYY, QTGAL, RAB27B, RAB40B, RAC3, RAMP2, RBFOX3, RFNG, RFWD3, RND2, RNF213, RPA3, RPL14, RPL27, RPSA, RPTOR, RUNDC1, RUNDC3A, SCIN, SEC22C, SECTM1, SGSH, SIRT7, SLC12A2, SLC16A3, SLC25A10, SLC25A26, SLC25A38, SLC25A39, SLC26A11, SLC27A6, SLC38A10, SLC4A1, SMAD4, SNRK, SNTN, SOCS3, SOST, SPATA32, SPPL2C, SS18L2, STARD6, STH, SUCLG2, SYCE1L, SYNGR2, SYNPR, TAFA1, TAFA4, TBC1D16, TBCD, TCF4, TEPSIN, TERF2IP, TEX19, THOC7, THSD7A, TIMP2, TK1, TMC6, TMC8, TMEM101, TMEM106A, TMEM106B, TMEM170A, TMEM231, TMEM235, TMF1, TMUB2, TNRC6C, TRAK1, TSPAN10, UBA3, UBTF, ULK4, USP36, UTS2R, VAT1, VAT1L, VIPR1, VPS25, VWDE, WDR11, WDR45B, WDR59, WNK4, WNT3, WWOX, ZBTB47, ZFHX3, ZFP1, ZNF619, ZNF620, ZNF621, ZNF662, ZNF750, ZNRF1
